Paper: PMC11097668
Source: Rummagene, which extracts columns of genes from supplementary tables. Genes are given as human symbols even where the study used another organism, and not in the table's order.

Column: DataSheet_1.pdf-0-Unnamed_0
Genes (6): IGF2R IGFBP1 MMP1 NFKBIA PIK3CA PPAT

Column: DataSheet_1.pdf-0-HSP90AA1
Genes (6): EIF2AK3 ENO1 ETFA PRPS1 SERPINA3 VDAC1
